Paper: PMC8239435
Gene lists read by software from the paper's tables and supplementary files (Rummagene). Names were converted to human gene symbols, whatever the organism studied; row order is not kept.

Column: Table_1.xlsx-Sheet1-Supplementary_Table_1_Gene_lists_of_the_LC_immunogenic_signature_derived_from_Sirvent_et_al_2020_and_tolerogenic_signature_derived_from_Davies_et_al_2019
Caption: Click here for additional data file
Genes (164): RAB8B, ZBTB44, ABTB2, COQ8A, SLAMF7, TNFAIP2, MYCBP2, MAP3K5, RBPJ, SRGN, ITGB8, SMS, PIK3IP1, EPSTI1, PERP, RHOF, SOCS2, TMEM164, CAV1, NBN, TMEM150C, TNFSF4, TREML1, NCOA3, LAMC1, TAGLN2, ZNF267, COCH, TRAF1, FAM111A, MID1IP1, GADD45B, MSC, PLEKHA2, NRG2, ZEB2, IL15, GNG12, STAT5A, RAB12, CASTOR1, RNF213, CREG1, CD40, RCSD1, ZNFX1, NID2, GBP1, SLCO5A1, ALOX15B, MED14, OSBPL3, FNIP2, FOXO1, MYLIP, ATF3, NFKBIE, BCL2L1, CBR3, PSAT1, NFATC2, EBI3, PDGFC, CKB, SOCS1, PVR, DNAJC15, TOR4A, CDKN2C, NR3C1, PCK2, PDCD4, TRIM21, PITPNC1, ATXN7, SPR, GEN1, IRF1, PLEK, KMT2A, ANO6, ZNF33B, ST3GAL6, IFIT5, AXIN2, TENT5A, DENND3, PPP1R10, TCF4, PLCL1, LITAF, DOCK4, CLU, FMNL3, GGA2, CD84, PTPRK, HYCC1, CNTLN, SLC9A9, PER3, DUSP14, UPB1, TIFAB, ABCG1, RUNX2, TNFRSF14, BTG1, PTGER4, HIVEP1, CD83, SLC1A5, LYSMD4, ERAP2, P2RY8, ARHGAP22, ANTXR2, MAML2, PLXNC1, MPZL1, APOL1, SNN, SPEF2, ICAM1, KIF2A, SLC36A1, SNX11, NCK2, FCHSD2, PLXND1, ALCAM, BASP1, CEMIP2, CCL17, IFI16, PARP14, BATF3, FGD2, APOL6, DAAM1, ICOSLG, DDIT4, ZNF366, RFFL, SOD2, CALD1, OTUD7B, RPS6KA2, GEMIN8, SLC9A7, CST3, NET1, CD44, ARHGAP25, APOL2, RASGRP3, ADAM19, CFP, NMT2, TNFAIP3, CD36, ASNS, MAP3K8, PTK2B

Column: Table_1.xlsx-Sheet1-Unnamed_1
Caption: Click here for additional data file
Genes (171): PDCD4, CEMIP2, PIK3IP1, DNAJC15, RBPJ, ZEB2, CREB5, MAML2, IFI16, IGF1R, GEN1, CD83, IRF8, FOSL1, CBR3, SRGN, SLC36A1, PLXNC1, ABTB2, OTULINL, NFKBIE, CD40, APOL6, KIF2A, MID1IP1, NCOA3, CNTLN, SLC1A5, MYCBP2, TNFRSF14, PER2, DAAM1, SLCO5A1, ZNFX1, FMNL3, PLXND1, BTG1, GADD45B, COLGALT2, RNF144B, GBP1, ADIRF, BASP1, LTB, SMS, SLAMF7, COCH, TRAF1, P2RY8, PLK2, COQ8A, ZNF267, RGS16, TCF4, FNIP2, BCL2L1, ICOSLG, CLU, SLC9A7, PARP14, PLEK, E2F7, ZC3H12D, APOL2, IRS2, TMEM150C, ANO6, TNFAIP3, FGD2, TLR1, RAB12, CFP, ITGB8, HIVEP1, SOCS1, ADAM19, NR1D1, SOD2, MFSD2A, EBI3, SORBS1, LITAF, NET1, PLCL1, SNN, SRGAP1, PLEKHA2, FOXO1, IRF1, RAB8B, ASNS, IL15, ALOX15B, INTS6, MAFB, DENND3, NBN, ANTXR2, SNX11, PVR, CD84, ABCG1, RASGRP3, MAP3K8, SESN2, PITPNC1, ZNF462, BATF3, PTK2B, ZBTB44, PTGER4, CST3, FAM241A, CREG1, RNF213, ERAP2, HSPA6, ABLIM1, NCK2, SLC7A5, ATP6V0D2, ST3GAL6, ALCAM, RFFL, GAREM2, GGA2, PER3, TNFAIP2, CD44, SLC39A14, CKB, PPP1R10, MPZL1, ATF3, UPB1, PLAGL2, ZNF608, EHF, ICAM1, PTPRK, DDIT4, NR3C1, DOCK4, EPSTI1, PERP, CCL4, ATXN7, CD82, TAGLN2, CD1E, TENT5A, TMEM164, ZNF366, LAT2, DAPK1, HYCC1, RHOF, RASGEF1B, CDKN2C, STAT5A, CCL17, KMT2A, PDGFC, CHAC1, MED14, NMT2, MYLIP, CASTOR1, OSBPL3, OTUD7B, FCHSD2

Column: Table_1.xlsx-Sheet1-Unnamed_3
Caption: Click here for additional data file
Genes (28): IL10RA, LGALS9, CD274, OPTN, HMOX1, IL10RB, IDO1, VEGFA, IDO2, RELB, LGALS1, CD86, IL4I1, ICOSLG, SOCS2, ITGB8, SLAMF7, GSN, CD83, EBI3, NRP2, LAMTOR1, CD80, PRDM1, LGALS3, SELPLG, TBK1, SOCS1
